Gene lists read by software from the paper's tables and supplementary files (Rummagene). Names were converted to human gene symbols, whatever the organism studied; row order is not kept.

Genes (25): AVPR2, BASP1, BMPR1B, C1orf21, CARHSP1, CBLL1, CCM2L, CYB561D1, DLG3, DRAXIN, HMGA2, KIAA0408, MED29, OASL, PCDHGB1, PCDHGC3, PRSS23, RBP1, SCAMP5, ST8SIA4, STIMATE-MUSTN1, TRIM29, ZBED6, ZNF628, ZNF84
Column: 41420_2021_640_MOESM3_ESM.xlsx-Sheet1-gene_id; 41420_2021_640_MOESM3_ESM.xlsx-Sheet1-gene_name
Caption: group (Additional file 1, Table S1). Of the 549 genes, 207 were upregulated and **3**  Table S3

Genes (7): AHRR, CARHSP1, KIAA0408, KLHL13, KRT8, MMD, ZNF628
Column: 41420_2021_640_MOESM5_ESM.docx-0-Genes
Caption: sequence of target genes and β-actin gene was shown in Additional file 5 (Table S**4**)  Table S4

Paper: PMC8458496
